Source: Rummagene, which extracts columns of genes from supplementary tables. Genes are given as human symbols even where the study used another organism, and not in the table's order.

Genes (6): IRF7 MAVS TBK1 TRAF6 UBR5 XAF1
Column: fcimb-15-1618103.nxml-Table_2-Target_protein

Paper: PMC12528215
